Paper: PMC6610666
Gene lists read by software from the paper's tables and supplementary files (Rummagene). Names were converted to human gene symbols, whatever the organism studied; row order is not kept.

Column: 41467_2019_10901_MOESM17_ESM.xlsx-Suppl_Figure_1a-Unnamed_1
Caption: Source data
Genes (8): E2F7, E2F5, E2F6, E2F1, E2F3, E2F2, E2F8, E2F4
